Paper: PMC10265547
Source: Rummagene, which extracts columns of genes from supplementary tables. Genes are given as human symbols even where the study used another organism, and not in the table's order.

Column: NIHMS1901143-supplement-Tables.docx-0-Supplementary_table_1_HCP_test-retest_subject_details_4
Caption: of 20 random subjects (10 male / 10 female) resulting in 40 scans (see **supplementary Table 1**)
Genes (7): RPS13 RPS15 RPS16 RPS17 RPS18 RPS19 RPS20
